Paper: PMC8795808
Gene lists read by software from the paper's tables and supplementary files (Rummagene). Names were converted to human gene symbols, whatever the organism studied; row order is not kept.

Column: ijmsv19p0402s3.xlsx-The_result_in_Cytoscape-name; ijmsv19p0402s2.xlsx-Intersection_genes-Intersection_genes
Caption: Supplementary table 2  Click here for additional data file
Genes (11): MBL2, IL1RN, IL6, NLRP3, IL1B, TLR4, F2, CX3CR1, CCR5, AGT, ACE

Column: ijmsv19p0402s3.xlsx-The_result_of_STRING_database-node1
Caption: Supplementary table 2  Click here for additional data file
Genes (10): CCR5, AGT, IL1RN, ACE, IL6, NLRP3, F2, IL1B, CX3CR1, MBL2

Column: ijmsv19p0402s3.xlsx-The_result_of_STRING_database-node2
Caption: Supplementary table 2  Click here for additional data file
Genes (8): NLRP3, IL1RN, CCR5, TLR4, CX3CR1, AGT, F2, IL6

Column: ijmsv19p0402s2.xlsx-Related_genes-Related_genes_of_coronary_artery_disease
Caption: Supplementary table 1  Click here for additional data file
Genes (379): THBS4, AKR1C2, COL4A2, BRAP, ZC3HC1, VMA22, SIKE1, WRN, CNOT9, DPY30, LEPR, SZT2, HSPA1A, CSK, CYP2B6, RPRD2, ALOX5, PUM2, EDNRB, ADTRP, DSTYK, FTO, NPHS2, DHDDS, WDPCP, APOA1, CCDC28B, UBE2Z, ENAH, SAMD4A, WLS, COG2, MSH4, CFDP1, TNF, NGLY1, IL1A, RBM15, MEMO1, SOD3, ADAMTS7, RHEX, MIA3, PTGS2, HADHA, SCN5A, ZPR1, CFHR1, GJA4, FCGR2B, PROC, ENPP1, KIF6, TNFRSF9, CCL2, MTHFS, SGSM3, SPEN, VPS54, ADIPOQ, TRIB3, RASSF5, SMARCAL1, DOCK10, SMAD3, SSU72, SCARB1, RGS16, PKLR, TCF21, LBH, ACTA1, CREG1, DR1, KCNH1, LCE3D, ESR2, RERE, CR1, PLG, MPO, TTR, SPP1, GSDMB, F13A1, MMP3, TOMM20, PON2, GUK2, IL23R, SSUH2, NOS3, IL1B, LEP, SOCS1, NOP58, MDM4, HMOX1, TOE1, IL1RN, CHAC2, RIMS2, RGSL1, CYBA, IL24, AGTPBP1, MBL2, CAV3, ZBTB37, PDCD1, APOE, MTHFR, DNAJB2, APOB, RGS2, PIGC, VPS72, GSTO1, ACSL1, RGS7, C1orf167, HSPG2, MYH9, TGFB1, CFHR3, NADSYN1, ZNF687, COP1, NOX4, FABP2, ELOVL1, PIK3CD, EFR3B, XYLB, RMI2, OXTR, ALG6, TWIST2, STAT1, PBX1, MORF4L1, AHSG, ADRB2, SOCS5, LAMTOR5, PGM1, STEAP1B, OLR1, LY9, FCGR2C, STT3B, MCFD2, IKBKE, CHL1, PECAM1, EOMES, MMP24-AS1-EDEM2, PALLD, APOC1, CFL1, CIART, SMC6, TIMM17A, DOCK7, TLR4, TAMM41, NBPF15, AGT, CX3CR1, BDNF, ALOX15, MOV10, NLRP3, DLEU7, FCGR1A, APOA5, HSD11B1, ALDH2, HSPA1L, WNT7A, OTX1, SLC11A1, SOX6, DNM3, CD34, CAD, ACE, PPARG, TNC, LDLR, ADD1, KL, TYW3, ABCA1, ECE1, GAREM2, ST7L, PLA2G7, F2, GALNT2, EXO1, ITGB3, SERPINE1, MMADHC, SMARCA4, PTPRF, C5, LMNA, RNF103, NUF2, CDCA3, RRP15, RGS21, CNKSR1, MEX3A, SELE, GGCX, ITGA4, BCL2L14, ICAM4, SDHB, SAA1, AQP9, NIF3L1, BOLL, STAT4, NIFK, MOGS, CD36, STIL, TIMP4, PTGIR, COLQ, ID3, OSR1, MYH15, PIAS3, CELSR2, RGS1, GOT2, EVA1A, PSRC1, CMC1, RABIF, PCSK9, METTL13, ST20-MTHFS, IL10, DECR1, FCER1G, SELPLG, IRF6, KCNN3, MTOR, IL6R, ITGB3BP, F7, FCGR3B, EDN1, RGS5, HBB, ING5, DAZL, ADRB3, NTRK1, PINX1, CHTOP, TBXA2R, SLC17A1, HGS, ABCG1, MEF2A, IL6, GJA5, MRE11, AGTR1, LIN9, DDOST, MCL1, MYH7B, TCF7L2, CTDSP1, MC4R, LRP6, TNFSF4, EPC2, RSPO1, CIMAP3, LPA, KALRN, LPL, PELI1, SELP, DOK1, MIGA1, GNB3, HFE, TPM3, VAMP8, ICAM1, CCR2, RCAN3, SMIM12, RYR3, RETN, ZFHX3, IRS1, MAEL, MUL1, PON1, MMACHC, UCP2, NEUROD1, LMOD1, HNF4A, RGS4, DBT, TLR6, APOA2, ZBED6, PROCR, FCGR2A, GEN1, ID2, COL4A1, TLR1, TNNT2, COMT, FCGR3A, AGER, PIK3CB, FMO2, PPARA, LTF, KLF11, PNO1, MYLIP, NPPB, CREG2, ATP1A2, HOXD10, EFEMP1, PC, USF1, FIRRM, EP300, COL15A1, IMP4, PYGO2, CETP, CD40, ODR4, SCYL3, CCR5, GFI1, ATP2B2, EDAR, FCAMR, SNX19, CARD8, CFH, MTMR14, SPDYA, SHBG, KNG1, UGT1A1, IL19, CRP, PTPN22, LNPK, RCC1, IKZF3, TERT, NPY, ACADM, CXCL16, RNF213, ANGPTL4, SLC17A4

Column: ijmsv19p0402s2.xlsx-Related_genes-Related_genes_of_diabetes_mellitus
Caption: Supplementary table 1  Click here for additional data file
Genes (496): CCR5, ATP2B1, MAFA, CP, IL10, TAB2, STAT4, SERPINA12, GRHL1, CFTR, PASK, NPY, RAMP2, GCK, TPCN2, CFH, NOS1AP, INS-IGF2, TNFRSF11B, TBC1D4, PER2, PLA2G7, PBX1, CAPN10, DHX37, AQP2, UMOD, LDLR, OAS1, COLEC10, IGF2BP2, INPPL1, HESX1, CTLA4, THADA, TBCD, HRC, NR0B2, ITPR3, CNTN3, PSEN2, CELSR2, HOXC6, KL, AQP11, PSMA6, FN3K, AKT2, F2, TRPV1, VEGFA, PDXK, HLA-DQB2, AGTR1, UTS2, RNLS, PON2, CDKAL1, AGPAT1, CD36, UCP3, CXCR1, BLK, CUBN, HMGCR, ZFP57, XPC, MGMT, BAZ1B, SIK3, CRISPLD2, FGFR4, HDAC4, SGSM3, CDCA3, FUT3, IL6, SLC30A3, PIK3CB, IL18, SLCO1A2, LEPR, DAB2, ABCA1, CPS1, MBL2, ADRB2, C2, PCSK9, REN, GLIS3, ADRA2A, FABP2, GSDMB, ALB, ZFAND3, CTSB, TRIM31, UBE2Q2, LMNA, STX1A, TGM2, HLA-B, SORBS1, ATP9B, CASQ1, HPN, CARMIL1, ADH1B, SLCO1B3, PPIG, SPC25, CLU, ATF6, ALPK1, MAPK8IP1, KLC3, PRKAG2, SCARB1, KDR, KMT5A, ATM, HABP2, NRAP, LAD1, IL1B, SUGP1, KIF6, IL1RN, UCP1, SOD2, XYLB, TCF7L2, HJV, KCNQ1, ALOX5, HNF4A, TMEFF2, BTN2A1, BCL3, EPHX2, P2RX7, PPARD, IRS1, SIRT1, ICAM4, R3HDML, CBR3, SOX2, SLC34A1, TLR5, RAI1, SEMA5B, RRAD, ADIPOR2, PLIN1, CYP3A4, IL6R, HNF1A, ANKRD26, CNIH2, CASR, GPX4, OGG1, BRAP, CYP4A11, NR3C1, HBB, GK, APOC3, SLC2A4, JAZF1, TNFRSF9, MC4R, GSTM1, NPPA, NHLRC1, ENPP1, MYL4, ADAMTSL3, SLC6A4, CDK4, CERKL, FOXP2, ADRB1, APPL1, GAD2, ACSL1, INS, EHMT1, AHSG, SLC39A8, COP1, ERCC2, IFNL4, TAF5L, GSTM2, AGXT2, SLC11A1, ATP1A1, CLCN6, SCN10A, CREBRF, EIF2S3, PDILT, DMGDH, F5, YIPF5, SLC6A2, ADIPOQ, NTRK2, VAV3, CDKN2B, FGFRL1, CST3, IGF2, HSPD1, PTPN1, OR12D3, SHROOM3, MIA3, HSPG2, KCNH6, ARSG, ZCCHC8, MS4A14, MTHFR, KRT16, GABRB3, LIPC, NPAT, THSD7B, AGPAT2, PTGFR, VEGFC, ZPR1, IL1A, PPARGC1A, FAF1, POLK, CYP21A2, OR5V1, ADRB3, AGT, MTNR1B, SLC19A2, TAGAP, NOS2, ADH1C, IL17A, MEN1, DMD, PRKN, CLEC16A, IL17F, MFAP1, PTPN22, PDE4B, ADAMTS13, PLCG1, NUDC, APLN, DDAH2, SREBF1, ALDH2, PPIA, GTF2A1, KCNJ11, INSR, CAMK1, SH2B3, BDNF, BANK1, ADIPOR1, KSR2, FTO, ACE, WDR36, VWF, TMEM165, NOS3, POU2F1, OR2B2, CNR1, SDS, TP53, PON1, SLCO1C1, GCKR, EPO, APOL1, KIF7, GCG, HK2, ZFHX3, ANGPTL4, ID3, ATXN2, NLRP3, TNFRSF4, AVP, METTL18, IFIH1, FIRRM, VDR, TPRKB, DOCK6, CDH2, SPINK1, BUD23, WFS1, TNF, APOC1, ABO, PAX4, PPARA, AVPR1B, STEAP1B, CRP, GNAS, P2RX4, TLR4, TCF7, NEUROD1, UCP2, CYP2R1, SGK1, SLC22A1, NFE2L2, TMPRSS7, GHRL, BCHE, TNFSF4, IGF1, IL16, GRB14, PDX1, MAML3, RNF5, IL4, ERCC1, MYLK, TRIB3, RAN, PIP5K1B, GATM, SOD3, PNPLA3, SLC16A11, CYP4F12, RBPJL, SELE, TSPAN8, LOX, PPARG, HECTD4, CCKBR, MS4A7, HLA-DQA2, BTG4, UBASH3A, ANGPTL8, ABCB1, GCGR, AGER, HMGA1, TXNIP, KAZN, KLF11, TLR1, CLOCK, XRCC1, FADS1, GRAP2, DOCK7, F7, PTPRD, RFX6, AVPR2, NQO1, EBF1, SHOC1, ATP8A2, CETP, MT2A, CFB, SLC16A6, DIO2, COMT, ROCK2, PDIA5, HNF1B, MYH9, PLG, G6PD, FOXP3, PEBP1, AHRR, SELL, G6PC2, TFAP2B, PARL, IER3IP1, KRTAP3-3, HLA-A, IL2RA, GPD2, AHR, ARL6, RCN3, ARG1, BCAS3, RBPJ, TERT, DNAJC3, SLC30A8, ITPK1, PCSK2, SUMO4, AKR1B1, EEA1, ARHGEF10, RORA, ICAM1, ASB14, FADS2, C11orf65, ALDH1A2, APOA5, PTGS2, HCN4, TOM1L2, RETN, IAPP, TPPP, HFE, FURIN, TM6SF2, PLEKHH2, PMM2, SEMA3F, ERBB3, GLO1, CLIC1, MOK, STK11, CX3CR1, GPX1, DROSHA, AVPR1A, CERT1, LPL, MAP3K5, GC, FOXC2, PEMT, ANGPTL3, PLAGL1, IL19, ALOX5AP, GNB3, CCL11, MT1A, ABCC8, PRSS1, HS6ST1, VIPR1, NFATC1, IRS2, CEL, CLNS1A, SLC22A2, C9, KALRN, KCNH7, PTF1A, ROS1, SLCO1B3-SLCO1B7, SLC2A2, WDR72, PIK3CD, ARHGAP22, PDGFD, NADSYN1, ACACB, BSCL2, HLA-DQB1, ESR1, MERTK, CD38, APOA2, LPA, HIF1A, ABCG2, ARID5B, SELP

Column: ijmsv19p0402s2.xlsx-Related_genes-Related_genes_of_hypertension
Caption: Supplementary table 1  Click here for additional data file
Genes (584): RYR3, YES1, SLC22A8, WNK1, RNLS, PKD1, ZDHHC2, FADS1, STK39, PTK2B, DGKG, HOXA11, COL4A1, HOXC6, ACTB, AZIN2, DNAAF1, APOE, FBLN2, FASTKD3, HSD11B2, KLC1, SLC7A1, ADRB1, ESR2, UTS2, IL22, SLC39A8, NOX4, SSTR4, IL16, PMM2, LRRC37A2, SMAD9, CAV1, LPL, COMT, MYL4, PBX2, MYH11, CYP19A1, SIRT1, TNXB, SCNN1G, MEN1, PPIG, ABCC2, MYO9B, COL4A4, PRKAG2, CYP2R1, SLC24A2, CHRNA5, HDAC9, SST, RABGAP1L, MT-ND2, ABCB1, SGCZ, KCNK3, PCSK9, KL, EDNRA, DRD1, MAP4, MOV10, GPX3, ICAM4, NR3C2, CYP2C8, XRCC1, ZFAT, HSPB8, MYH9, GATA4, IL1B, CACNB2, SOD2, PCSK1, ATP6AP2, LIN28A, LPIN1, MIA3, EML6, SOD3, ALDH1A2, ZNF536, SHBG, SLCO1C1, FCN3, ANKK1, PHOX2A, KCNMB1, DOCK7, CAPZA1, NFATC2, KALRN, TNFSF4, EPAS1, VDR, LLGL2, RGL3, MBL2, ADRB2, CUX2, FTO, HTRA1, TNFRSF11A, DROSHA, PLEKHO1, NOS2, ALOX5, HMOX1, KHK, BMPR2, IFIH1, HTR2A, CDH13, METTL18, IKZF5, RAC2, AGT, HECTD4, GML, ARG1, PLCE1, SHMT1, FSTL4, ANXA5, VEGFA, HNF1A, UMOD, FDXR, APLN, KDR, LEP, MYOCOS, PDE5A, SLC26A4, IL24, TP53, SDK1, COL4A5, DNMT1, GPER1, KCNJ11, PGPEP1, UGT1A9, NPC1, PTPN11, ACVRL1, FIRRM, CYP4F2, ADRA2B, ROCK2, MMP7, PPARGC1A, ILF3, GLCE, HBD, ROPN1, ATG9B, ADRA1A, GPX1, CDH18, AGER, FABP1, STYK1, TNFAIP3, GRK6, BORCS7, ROCK1, UGT1A10, ERAP1, HOXA13, BGLAP, CYP3A4, ALB, CYP17A1, CHLSN, F2, TCN2, ZC3HC1, CXCL8, ROS1, ADTRP, UGT1A1, PHACTR1, CLCNKB, SLC22A7, NLRP3, ENO3, ARHGAP42, CLCN2, HOXB7, AGAP1, FAM78B, VNN1, BDNF, GALNT2, LSS, KLK1, UMAD1, IGF2BP2, MICALL2, SLC28A3, UGT1A5, ZFHX3, ENPEP, UGT1A3, PSTK, CYP2C19, IL27, EPHA6, XYLB, AIP, PRCP, HOXA3, APLNR, ITGA2, HOXA10, R3HDM2, SLC8A1, GCGR, TLR1, PPARD, STN1, CASQ2, CHRNA3, MT1A, SCNN1B, SLC12A3, KRT18, CES2, RNF213, CFH, BSG, LMNA, COL4A2, KIRREL2, APOA5, RGS14, PRC1, ABCA1, ZNF318, CDCA3, CCHCR1, TH, PHF14, CYP4F12, ADD1, P4HA2, LRP5, SCN5A, MMP2, ATP2B1, DES, CETP, MYOC, NR3C1, SLC19A1, TMEM212, CERS5, TBXA2R, NPPB, PDLIM5, CYP1A2, PMF1-BGLAP, MTAP, NELL1, HSD17B1, FBN1, GRK2, CACNA1D, FES, XRCC4, MYL2, L3MBTL4, NPHS1, NPPA, CYBA, DMD, FGF1, RGS5, NDUFS3, PLEKHH2, UGT1A7, GOT2, ACE, GRK4, CFAP298-TCP10L, LSP1, HFE, ABCC6, STEAP1B, GOSR2, MMP3, SLC22A2, TBC1D22A, TUBB6, GSTM5, BDKRB2, GPR39, PTX3, FOLH1, CHCHD5, DPEP1, GJA5, CPB2, AGTR2, MAT1A, SGK1, ATP1B1, SV2C, CDKAL1, FBXW7, CISD2, SLC12A9, IGF1R, VCL, REN, AVPR1A, DIO1, ABO, RB1CC1, SEMA3F, PDE3B, VAV3, SH2B3, PRRX1, BCAT1, HMGA1, ANTXR2, GNAS, CASZ1, KRT16, KYNU, KRT8, LEPR, RGS2, HSD11B1, DARS2, TSHR, GBA1, ICAM1, CELF1, RPTOR, PKD2, SLC6A18, NPY, PTPMT1, CYP11B1, KCNQ1, AQP4, SRGAP3, SULF2, DDAH2, MYH7B, CPS1, SLC34A1, CHGA, KNG1, GC, ASIC3, CYP4A11, NOX3, NEDD4L, EPHX2, PRKG1, HMBS, PON1, PDC, TCF7L2, IGFBP1, CYP11B2, SELENBP1, TOX, RMI2, HSD3B1, XPO5, CYP24A1, MTRR, CAMK4, EMILIN1, SELE, AGTR1, CRIP3, SCAP, EDNRB, CYP3A5, INSL6, NFE2L2, DRD2, NOS1, ENTREP2, GABRB3, PAM, PARP1, CLCN6, AFG3L2, WNT2B, IL17A, VEPH1, MACROD2, RETN, IRF5, HMGCS2, GSTM2, PNMT, SWAP70, TBX2, PPARA, PDX1, ATXN2, CACNA1A, SLC6A4, TGFB1, OR5B12, ARMC5, ZNF831, CLEC16A, CYP2D6, GCG, POU2F3, IL6, UGT1A8, HSPA2, GNB3, FGF5, CORIN, GPRC6A, COL17A1, TSC1, KCNIP1, LTF, CCL11, COL8A1, PPARG, EDN1, IGFBP3, IRS1, CYP7A1, FADS2, CXCR4, JCAD, PNPLA3, HMGB1, SMARCA4, MYO6, UGT1A4, CNNM2, INPPL1, CD164L2, OAS3, PLD2, SARS2, LRRC7, CYP21A2, CLIC1, OTC, PDE4D, FURIN, PLEKHG1, KLHL29, NOS3, FGA, ADRB3, LTBR, IGF1, CYP2J2, BST1, PTGIS, MMP9, GPR20, MCM6, CLOCK, FGFR4, GHRL, LIPJ, ECE1, ADIPOQ, CCR5, RUNX1, HIF1A, EPHX1, BTN2A1, BRAP, NT5C2, DRAM1, HLA-DRB1, TTR, SERPINE1, MFN2, LGR6, CAT, PFN1, POLR1C, CBS, WNK4, MT-CO1, PDE3A, MLXIP, RREB1, CNTN3, ALDH2, RAMP2, FABP2, RBM47, MTR, BMP2, WBP1L, LYN, NPR3, CXCL12, KLF15, TAF1C, APBB1IP, LDLR, GLCCI1, INF2, ALOX5AP, PADI4, ATP8B1, LIPC, CYP1A1, FGD4, TLR4, KCNMA1, SLC6A3, GSTM1, DDAH1, CFAP298, F7, THRA, PSMD9, SCNN1A, DGUOK, BAG6, CX3CR1, PDGFD, ACE2, ADD2, FMO3, CD36, TSLP, SLC6A2, UGT1A6, STK3, CACNA1H, CLDN19, EGF, ULK4, KLKB1, FGB, XDH, FAM131A, JAK2, B9D2, PRKCH, DIO2, LRRC10B, SLC2A9, FRMD3, EPHA4, PLA2G7, ACSM3, MOK, TBX4, F12, VHL, FGD5, IL1RN, ZSCAN25, PGR, USP8, CSK, CSMD1, HRC, GUCY1A1, MTHFR, SORBS1, PDIA5, TMPRSS7, CLCNKA
